Gene lists read by software from the paper's tables and supplementary files (Rummagene). Names were converted to human gene symbols, whatever the organism studied; row order is not kept.

Genes (6): TSC2 WDR24 NPRL3 MIOS WDR59 DEPDC5
Column: ACN3-6-475.nxml--Gene
Caption: 10 analyzed genes (Fig. 1). Among FE‐associated genes, three qualifying variants in DEPDC5 and TSC**2**  Qualifying variantsDEPDC5MIOSNPRL3TSC2WDR24WDR59

Genes (10): NPRL2 WDR59 TSC1 SEH1L MIOS SEC13 TSC2 NPRL3 DEPDC5 WDR24
Column: ACN3-6-475-s001.docx-0-Gene
Caption: syndrome without epilepsy.10, 11 A customized single‐molecule Molecular Inversion Probes (smMIPs) assay12, 13 (Data **S1**)  Data S1. Supplementary Methods Table S1. Depth of coverage statistics for WES and smMIPs Table S2. Exact test of Hardy–Weinberg Equilibrium for 85 biallelic polymorphic sites within WES and smMIPs cohort samples Table S3. Qualifying variants identified among cases and controls in an independent set of six genes)  Click here for additional data file

Genes (6): RELN MTOR SRGAP3 CNTNAP5 CNTNAP2 PIK3CA
Column: ACN3-6-475-s001.docx-2-gene

Paper: PMC6414475
